Paper: PMC7431655
Source: Rummagene, which extracts columns of genes from supplementary tables. Genes are given as human symbols even where the study used another organism, and not in the table's order.

Column: Table_2.DOCX-0-Symbol
Caption: CRC were screened out. Using Venny 2.1.0 (Figure 4A), 61 common targets were obtained (**Supplementary Table 2**)  Click here for additional data file
Genes (61): RB1, MAPK8, ICAM1, MDM2, NFE2L2, CRP, ERBB2, HIF1A, NOS3, RELA, PCNA, CCND1, GSK3B, SELE, PPARG, CTSD, ERBB3, ESR1, RASSF1, AHR, CCNB1, BIRC5, TP63, ESR2, PTGS1, RAF1, IGF2, FASN, CYP1A1, PRKCA, IRF1, GSTP1, CASP3, CYP1B1, HSPB1, MYC, CASP7, CASP8, PLAU, IL6, BCL2, CHEK1, NFKBIA, PRSS1, ADH1B, IGFBP3, CHEK2, EGFR, CASP9, AR, NQO1, TYR, CAV1, ABCC1, PARP1, MCL1, CYP3A4, FOS, GSTM1, VEGFA, PGR
